Paper: PMC7304247
Source: Rummagene, which extracts columns of genes from supplementary tables. Genes are given as human symbols even where the study used another organism, and not in the table's order.

Column: NIHMS1598117-supplement-3.xlsx-Veres_et_al-Table_S2_All_Enriched_Gene_Sets_Related_to_Figure_3; NIHMS1598117-supplement-4.xlsx-Veres_et_al-GS_br_follow_link_to_MSigDB
Caption: potentiation of insulin secretion, and maturation, were controlled by SIX2 (Figures 3C–3E, S3A, andS3B; **Tables S2**)
Genes (76): APOB ASB9 ASIC4 ASS1 ATP8A2 BACE2 BACH2 CBLN1 CD36 DCLK1 DHRS2 ELMO1 FCGRT FXYD2 GALNT16 GC GHR GHRH HADH HOPX HTRA1 IAPP ID1 ITGB5 LHFPL6 LIMS1 LMO1 LMO7 LONRF2 LPGAT1 LRRC4C MAF MFAP4 MT1E MT1F MT1G MT1X MT2A NEFL NEFM NELL1 NOS1AP OGFRL1 PAG1 PALM2AKAP2 PARM1 PBLD PCP4 PCSK1 PDE3A PLK2 PLXDC2 PPP2R2B PRKCA PTGER3 RBP4 RPP25 SAMD11 SDC3 SERPINI1 SEZ6 SLC1A4 SLC30A1 SLC4A10 SOBP SORL1 SPTSSB SYBU SYT2 TBX3 TMEM130 TTR UGT2B7 UNC5D VGF VTN

Column: NIHMS1598117-supplement-3.xlsx-Nair_et_al-Table_S2_All_Enriched_Gene_Sets_Related_to_Figure_3; NIHMS1598117-supplement-4.xlsx-Nair_et_al-GS_br_follow_link_to_MSigDB
Caption: potentiation of insulin secretion, and maturation, were controlled by SIX2 (Figures 3C–3E, S3A, andS3B; **Tables S2**)
Genes (419): A1BG ACBD5 ACP5 ACSS3 ACTR6 ADCYAP1 AGT AKR1C3 ALDH1A1 ANGPT2 ANKRD49 AP1S2 APOA2 AQP3 AQP7 ARHGAP5 ARL14EP ARRDC3 ARV1 ASCL1 ASIC1 ASNSD1 ASPH ASS1 ATP23 B2M BBS7 BCAP29 BCCIP BDH2 BEND5 BET1 BIRC2 BLOC1S2 BMP4 C1orf226 C8orf88 CABP7 CALD1 CALY CASP3 CCDC150 CCDC186 CCDC198 CCDC68 CCDC90B CCNH CD36 CDH10 CDH6 CEP126 CEP20 CEP295 CEP57 CETN3 CFHR3 CFL2 CGA CHM CHORDC1 CIAO2A CKS2 CLGN CLK1 CLK4 CNTN4 COL5A1 COMMD8 COMP COPS2 COX6C CPNE8 CRBN CREBRF CRYL1 CSRNP3 CWF19L2 CXCL14 CYP1A1 CYP1B1 CYP39A1 CYSLTR2 DCAF13 DCLRE1A DCPH1 DECR1 DERA DNAJB14 DNAJB4 DTX1 DUSP6 DYNLT3 DZIP3 EAPP ECEL1 EEF1AKMT2 EFCAB7 EIF1AX EIF3E ELAVL2 EMC2 ENPP2 ENTPD3 EPHA3 EPHA8 ERMN ESCO1 ETV1 EYS FAH FAM107B FAM169A FAM171B FAM43A FASTKD1 FBLN7 FBXO5 FBXO8 FGD4 FGF12 FGFR1OP2 FKBP7 FOXO6 FXR1 FXYD3 GABRA2 GABRA3 GCA GCNT3 GDA GHR GIN1 GLRA3 GLRX GNG12 GOLT1B GRAMD1C GRAMD2B GRPR GTF2E2 H1-4 H2AC11 H2AC14 H2AC17 H2AC4 H2AC8 H2BC11 H2BC21 H2BC5 H4C16 H4C5 HAT1 HDX HEG1 HMGB2 HMGCLL1 HMGCS2 HMGN3 HOPX HPCAL4 HSD17B2 HSDL2 ID2 IER3IP1 IFT20 IFT80 IKZF2 IL17RB IL1R1 IL7 IMPA2 IQCB1 IQUB JOSD2 KATNBL1 KCNH5 KCNT2 KCTD16 KDR KLHL13 KLHL41 KRCC1 KRT222 KRT40 LDAH LDB2 LDB3 LIN7A LMO2 LMO3 LMO7 LRAT LRP1 LRRC40 LRRN3 LRRTM4 LSM1 LSM3 LYPD1 LYPLAL1 MAGEB17 MANEA MAP2 MAP3K8 MAP7D2 MCTP2 MDGA1 MED21 MED30 MEF2C MIA2 MISP MMP2 MOCS2 MPHOSPH6 MRPL42 MRPS33 MT1G MT1X MYC MYL12B MYNN NAA16 NAA20 NAP1L2 NBN NCALD NCKAP5 NDST3 NDUFA2 NDUFA5 NDUFAF4 NDUFB3 NEBL NEFL NEGR1 NENF NFE2L2 NFIL3 NFYB NIPSNAP3A NOS1AP NPPC NQO1 NR2C1 NSA2 NT5C1A NT5DC2 NUCB2 NUDT12 OCIAD2 OLFM1 ORC3 ORMDL1 OSGEPL1 OTUD6B OXGR1 OXR1 PCDH11X PCMTD1 PCP4 PDZRN4 PEX2 PFDN4 PGR PIGK PITPNC1 PKIB PLA1A PLA2G12B PLA2G4C PLAG1 PLEKHA5 PLXNA4 PNISR PNPLA8 POLK POT1 PPFIA2 PPP2R2C PRADC1 PRELID2 PRKAG2 PRR15 PSMA4 PSMC6 RAB27B RAB9B RABGGTB RASA2 RASSF6 RBM11 RBM7 RBP4 RCHY1 REEP1 REXO5 RGS17 RIDA RIMS1 RIMS3 RIN1 RNF141 RNF146 RNFT1 ROR2 RPL7 SAMD9 SAMSN1 SAT1 SCOC SCP2 SDC3 SELENOK SELENOP SEMA3A SEMA3C SERPINI1 SGMS2 SH3BGRL SH3YL1 SIRPA SLC16A9 SLC26A4 SLC35A1 SLC40A1 SLC4A10 SLC4A11 SLC6A2 SLC8A2 SLC8A3 SLITRK6 SNAP23 SNRNP27 SNX24 SPATA7 SPATS2L SPINK1 SPOCK3 SPOPL SPRY1 SPTSSB SRP9 SST SSX2IP ST3GAL5 STARD4 STIM2 STX7 SUMO1 SVIP SYNDIG1L SYT4 TANK TATDN3 TBC1D23 TBK1 TBX2 TCEAL8 TCIM TEX30 TFPI THAP6 THBS1 THSD7A TIA1 TIPARP TMEM106B TMEM126A TMEM126B TMEM179 TMOD1 TMPRSS6 TNFAIP2 TNR TOM1L1 TPMT TRAPPC13 TRIAP1 TRIM23 TRIQK TRPC4 TTC33 TUBD1 TUBE1 TWF1 TXN TXNDC9 UBE2F UBE2W UFM1 UMODL1 UNC5C VAMP4 VBP1 VPS50 VSTM2A VTA1 WASHC3 WDR41 WSCD2 YIPF5 ZBED11 ZBTB41 ZCCHC10 ZCCHC9 ZCRB1 ZCWPW2 ZFAND1 ZFAND6 ZFHX4 ZNF277 ZNF415 ZNF441 ZNF480 ZNF567 ZNF630 ZNF644 ZRANB2

Column: NIHMS1598117-supplement-4.xlsx-GO_INSULIN_SECRETION-GS_br_follow_link_to_MSigDB
Caption: maturation, exocytosis, potentiation of insulin secretion, and maturation, were controlled by SIX2 (Figures 3C–3E, **S3**)
Genes (252): AACS ABAT ABCC8 ACSL3 ACSL4 ACVR1C ACVR2B ADCY5 ADCY6 ADCY8 ADCYAP1 ADRA2A ADRA2C AHCYL1 AKAP5 ANO1 ANXA1 ARL2 ARL2BP ARRB1 BAD BAIAP3 BLK BMAL1 BMP8A BRSK2 C1QTNF12 C2CD2L CACNA1A CACNA1C CACNA1D CACNA1E CACNA2D2 CACNB2 CACNB3 CAMK2G CAPN10 CARTPT CASR CCL5 CCN3 CD36 CD38 CDK16 CFTR CHGA CHRM3 CLOCK CLTRN CNR1 CPLX1 CPLX3 CPT1A CRH CYB5R4 DOC2B DPP4 DRD2 DYNLL1 EFNA5 ENHO ENSA ENY2 EPHA5 FAM3B FAM3D FFAR1 FKBP1B FOXA2 G6PC2 GAL GCG GCK GHRL GHSR GIP GIPR GLP1R GLUD1 GLUL GNA11 GNA14 GNA15 GNAI1 GNAI2 GNAQ GNAS GNB1 GNB2 GNB3 GNB4 GNB5 GNG10 GNG11 GNG12 GNG13 GNG2 GNG3 GNG4 GNG5 GNG7 GNGT1 GNGT2 GPER1 GPLD1 GPR119 GPR27 GPR68 HADH HIF1A HMGCR HMGN3 HNF1A HNF1B HNF4A ICA1 IFNG IL1B IL1RN ILDR2 INHBB INS IQGAP1 IRS1 IRS2 ISL1 ITPR1 ITPR2 ITPR3 JAGN1 JAK2 KCNA5 KCNB1 KCNC2 KCNG2 KCNJ11 KCNS3 KIF5B KLF7 LEP LRP1 LRP5 MAFA MAP4K4 MARCKS MC4R MCU MIDN MPC2 MTNR1B MYO5A MYRIP NADK NDUFAF2 NEUROD1 NKX6-1 NLGN2 NNAT NOS2 NPFF NR0B2 NR1D1 NR1H4 OXCT1 PARK7 PCLO PDX1 PER2 PFKFB2 PFKL PFKM PHPT1 PIM3 PLA2G6 PLCB1 PLCB2 PLCB3 PPARD PPP3CA PPP3CB PRKACA PRKACB PRKACG PRKAR1A PRKAR1B PRKAR2A PRKAR2B PRKCA PRKCE PRKN PSMD9 PTPN11 PTPRN PTPRN2 RAB11B RAB11FIP2 RAB11FIP5 RAF1 RAP1A RAPGEF3 RAPGEF4 RBP4 REST RFX3 RFX6 RIMS2 SELENOT SERP1 SFRP1 SIDT2 SIRT3 SIRT4 SLC16A1 SLC25A4 SLC25A5 SLC25A6 SLC2A1 SLC2A2 SLC30A8 SLC8B1 SLC9B2 SMAD2 SNAP25 SNX19 SOX4 SREBF1 SRI SSTR5 STX1A STX4 STXBP1 STXBP3 STXBP4 STXBP5L SYBU SYT5 SYT7 SYT9 SYTL4 TARDBP TCF7L2 TFAP2B TIAM1 TM7SF3 TNF TRH TRPM4 UCP2 UQCC2 VAMP2 VGF VSNL1

Column: NIHMS1598117-supplement-4.xlsx-KEGG_Calcium_Signaling-GS_br_follow_link_to_MSigDB
Caption: maturation, exocytosis, potentiation of insulin secretion, and maturation, were controlled by SIX2 (Figures 3C–3E, **S3**)
Genes (177): ADCY1 ADCY2 ADCY3 ADCY4 ADCY7 ADCY8 ADCY9 ADORA2A ADORA2B ADRA1A ADRA1B ADRA1D ADRB1 ADRB2 ADRB3 AGTR1 ATP2A1 ATP2A2 ATP2A3 ATP2B1 ATP2B2 ATP2B3 ATP2B4 AVPR1A AVPR1B BDKRB1 BDKRB2 BST1 CACNA1A CACNA1B CACNA1C CACNA1D CACNA1E CACNA1F CACNA1G CACNA1H CACNA1I CACNA1S CALM1 CALM2 CALM3 CALML3 CALML5 CALML6 CAMK2A CAMK2B CAMK2D CAMK2G CAMK4 CCKAR CCKBR CD38 CHP1 CHP2 CHRM1 CHRM2 CHRM3 CHRM5 CHRNA7 CYSLTR1 CYSLTR2 DRD1 DRD5 EDNRA EDNRB EGFR ERBB2 ERBB3 ERBB4 F2R GNA11 GNA14 GNA15 GNAL GNAQ GNAS GRIN1 GRIN2A GRIN2C GRIN2D GRM1 GRM5 GRPR HRH1 HRH2 HTR2A HTR2B HTR2C HTR4 HTR5A HTR6 HTR7 ITPKA ITPKB ITPR1 ITPR2 ITPR3 LHCGR LTB4R2 MYLK MYLK2 MYLK3 NOS1 NOS2 NOS3 NTSR1 OXTR P2RX1 P2RX2 P2RX3 P2RX4 P2RX5 P2RX6 P2RX7 PDE1A PDE1B PDE1C PDGFRA PDGFRB PHKA1 PHKA2 PHKB PHKG1 PHKG2 PLCB1 PLCB2 PLCB3 PLCB4 PLCD1 PLCD3 PLCD4 PLCE1 PLCG1 PLCG2 PLCZ1 PLN PPID PPP3CA PPP3CB PPP3CC PPP3R1 PPP3R2 PRKACA PRKACB PRKACG PRKCA PRKCB PRKCG PRKX PTAFR PTGER1 PTGER3 PTGFR PTK2B RYR1 RYR2 RYR3 SLC25A31 SLC25A4 SLC25A5 SLC25A6 SLC8A1 SLC8A2 SLC8A3 SPHK1 SPHK2 TACR1 TACR2 TACR3 TBXA2R TNNC1 TNNC2 TRHR TRPC1 VDAC1 VDAC2 VDAC3

Column: NIHMS1598117-supplement-4.xlsx-In_Vitro_Beta_Cell_Maturation-GS_br_follow_link_to_MSigDB
Caption: maturation, exocytosis, potentiation of insulin secretion, and maturation, were controlled by SIX2 (Figures 3C–3E, **S3**)
Genes (480): A1BG ACBD5 ACP5 ACSS3 ACTR6 ADCYAP1 AGT AKR1C3 ALDH1A1 ANGPT2 ANKRD49 AP1S2 APOA2 APOB AQP3 AQP7 ARHGAP5 ARL14EP ARRDC3 ARV1 ASB9 ASCL1 ASIC1 ASIC4 ASNSD1 ASPH ASS1 ATP23 ATP8A2 B2M BACE2 BACH2 BBS7 BCAP29 BCCIP BDH2 BEND5 BET1 BIRC2 BLOC1S2 BMP4 C1orf226 C8orf88 CABP7 CALD1 CALY CASP3 CBLN1 CCDC150 CCDC186 CCDC198 CCDC68 CCDC90B CCNH CD36 CDH10 CDH6 CEP126 CEP20 CEP295 CEP57 CETN3 CFHR3 CFL2 CGA CHM CHORDC1 CIAO2A CKS2 CLGN CLK1 CLK4 CNTN4 COL5A1 COMMD8 COMP COPS2 COX6C CPNE8 CRBN CREBRF CRYL1 CSRNP3 CWF19L2 CXCL14 CYP1A1 CYP1B1 CYP39A1 CYSLTR2 DCAF13 DCLK1 DCLRE1A DCPH1 DECR1 DERA DHRS2 DNAJB14 DNAJB4 DTX1 DUSP6 DYNLT3 DZIP3 EAPP ECEL1 EEF1AKMT2 EFCAB7 EIF1AX EIF3E ELAVL2 ELMO1 EMC2 ENPP2 ENTPD3 EPHA3 EPHA8 ERMN ESCO1 ETV1 EYS FAH FAM107B FAM169A FAM171B FAM43A FASTKD1 FBLN7 FBXO5 FBXO8 FCGRT FGD4 FGF12 FGFR1OP2 FKBP7 FOXO6 FXR1 FXYD2 FXYD3 GABRA2 GABRA3 GALNT16 GC GCA GCNT3 GDA GHR GHRH GIN1 GLRA3 GLRX GNG12 GOLT1B GRAMD1C GRAMD2B GRPR GTF2E2 H1-4 H2AC11 H2AC14 H2AC17 H2AC4 H2AC8 H2BC11 H2BC21 H2BC5 H4C16 H4C5 HADH HAT1 HDX HEG1 HMGB2 HMGCLL1 HMGCS2 HMGN3 HOPX HPCAL4 HSD17B2 HSDL2 HTRA1 IAPP ID1 ID2 IER3IP1 IFT20 IFT80 IKZF2 IL17RB IL1R1 IL7 IMPA2 IQCB1 IQUB ITGB5 JOSD2 KATNBL1 KCNH5 KCNT2 KCTD16 KDR KLHL13 KLHL41 KRCC1 KRT222 KRT40 LDAH LDB2 LDB3 LHFPL6 LIMS1 LIN7A LMO1 LMO2 LMO3 LMO7 LONRF2 LPGAT1 LRAT LRP1 LRRC40 LRRC4C LRRN3 LRRTM4 LSM1 LSM3 LYPD1 LYPLAL1 MAF MAGEB17 MANEA MAP2 MAP3K8 MAP7D2 MCTP2 MDGA1 MED21 MED30 MEF2C MFAP4 MIA2 MISP MMP2 MOCS2 MPHOSPH6 MRPL42 MRPS33 MT1E MT1F MT1G MT1X MT2A MYC MYL12B MYNN NAA16 NAA20 NAP1L2 NBN NCALD NCKAP5 NDST3 NDUFA2 NDUFA5 NDUFAF4 NDUFB3 NEBL NEFL NEFM NEGR1 NELL1 NENF NFE2L2 NFIL3 NFYB NIPSNAP3A NOS1AP NPPC NQO1 NR2C1 NSA2 NT5C1A NT5DC2 NUCB2 NUDT12 OCIAD2 OGFRL1 OLFM1 ORC3 ORMDL1 OSGEPL1 OTUD6B OXGR1 OXR1 PAG1 PALM2AKAP2 PARM1 PBLD PCDH11X PCMTD1 PCP4 PCSK1 PDE3A PDZRN4 PEX2 PFDN4 PGR PIGK PITPNC1 PKIB PLA1A PLA2G12B PLA2G4C PLAG1 PLEKHA5 PLK2 PLXDC2 PLXNA4 PNISR PNPLA8 POLK POT1 PPFIA2 PPP2R2B PPP2R2C PRADC1 PRELID2 PRKAG2 PRKCA PRR15 PSMA4 PSMC6 PTGER3 RAB27B RAB9B RABGGTB RASA2 RASSF6 RBM11 RBM7 RBP4 RCHY1 REEP1 REXO5 RGS17 RIDA RIMS1 RIMS3 RIN1 RNF141 RNF146 RNFT1 ROR2 RPL7 RPP25 SAMD11 SAMD9 SAMSN1 SAT1 SCOC SCP2 SDC3 SELENOK SELENOP SEMA3A SEMA3C SERPINI1 SEZ6 SGMS2 SH3BGRL SH3YL1 SIRPA SLC16A9 SLC1A4 SLC26A4 SLC30A1 SLC35A1 SLC40A1 SLC4A10 SLC4A11 SLC6A2 SLC8A2 SLC8A3 SLITRK6 SNAP23 SNRNP27 SNX24 SOBP SORL1 SPATA7 SPATS2L SPINK1 SPOCK3 SPOPL SPRY1 SPTSSB SRP9 SST SSX2IP ST3GAL5 STARD4 STIM2 STX7 SUMO1 SVIP SYBU SYNDIG1L SYT2 SYT4 TANK TATDN3 TBC1D23 TBK1 TBX2 TBX3 TCEAL8 TCIM TEX30 TFPI THAP6 THBS1 THSD7A TIA1 TIPARP TMEM106B TMEM126A TMEM126B TMEM130 TMEM179 TMOD1 TMPRSS6 TNFAIP2 TNR TOM1L1 TPMT TRAPPC13 TRIAP1 TRIM23 TRIQK TRPC4 TTC33 TTR TUBD1 TUBE1 TWF1 TXN TXNDC9 UBE2F UBE2W UFM1 UGT2B7 UMODL1 UNC5C UNC5D VAMP4 VBP1 VGF VPS50 VSTM2A VTA1 VTN WASHC3 WDR41 WSCD2 YIPF5 ZBED11 ZBTB41 ZCCHC10 ZCCHC9 ZCRB1 ZCWPW2 ZFAND1 ZFAND6 ZFHX4 ZNF277 ZNF415 ZNF441 ZNF480 ZNF567 ZNF630 ZNF644 ZRANB2
